Paper: PMC5071887 (part 7 of 12)
Gene lists read by software from the paper's tables and supplementary files (Rummagene). Names were converted to human gene symbols, whatever the organism studied; row order is not kept.

Column: srep35270-s5.xls-autonomic_ganglia_0_1_hESC-Gene
Caption: Supplementary Table 1-4
Genes (916): LRG1 MAN1C1 SETMAR TDRD10 ZNF99 SULT1A2 PHC2 TEKT4 DLL1 IFNA6 ITIH4 SMARCA4 HMCN1 TRAF7 TTLL1 NEK11 OR5M10 NFKB2 WNT3A ADAMTS17 NECAP2 CRLF1 PALM2AKAP2 ZNG1F ZNF483 PROM2 STXBP5L SLC5A1 RIMS3 ZNF556 MAPKAPK2 DNAH3 OR1D2 GPR25 EIF2D OR5F1 SAXO2 ZNF98 STX3 HOXC11 RHPN2 NKTR OR4X1 SV2A MAML2 LPA SRRM1 OR5J2 APCDD1 SPRR1A VAPA ZNF569 DDOST TCIRG1 FCRL6 DNAH8 ST8SIA4 BMPR2 SRARP B4GALNT3 EIF2B4 ADAMTSL1 CCDC89 PEX5 TMEM80 MOGAT1 IER5 DRG1 KLHL20 SNTG2 OVGP1 UBXN11 CYP11A1 RHAG RMI1 GLDC PITPNM1 ZFYVE9 PER3 KAT2A LRIF1 OR51B2 MSH2 TRIM62 CFAP299 NXPH2 PRMT2IP RFPL2 RMP64 CCDC87 MUC1 PSMC3 CNTF CAT DDB2 TAOK1 FEM1A S100A14 ROM1 IPPK NCAN ETAA1 NF1 AGAP1 PRDM4 PIK3C2A VANGL2 TNFRSF9 ST3GAL2 TMEM161A PKLR AHNAK ASAP3 IL13RA1 SPRR2A RNF149 VPS13D OR52E4 YAP1 NAV2 SLC26A9 SSBP4 OR5M11 TMPO ITGA10 OR52D1 GBA2 CLEC16A FRS3 ITGBL1 ALDH1A1 SLC1A2 TOPORS NR4A3 SLC44A5 OR8H1 SLC9A4 SLC25A33 TMCO4 OR5B12 SPTBN2 KIF2C RAF1 NUCB2 INPPL1 TCP11 EIF4ENIF1 OR5L1 LMOD1 HPCA OR56A1 ACACA SMPD1 OR4C15 GAPDHS HRNR APOB PTPN6 LRP3 BCAN CNTN6 NES RIN3 RGL3 ZFR2 DUSP9 PLA2G4A SACK1D PLEKHG7 SLC22A10 KCNS3 CCDC83 BMERB1 PTPRG CDC6 OR51I2 OR51A2 IQCN SLC43A1 EXD3 SNX29 SLC6A13 ZNF486 C1orf210 ARHGAP25 RFTN1 DNAI1 ECEL1 GALNT4 COL6A5 ZP4 DUOX1 RAG1 MYH8 GMCL1 HK2 TMOD3 EVI5 MPZL3 ACSS3 PDIA5 STIL HEYL SCNN1D XIRP2 LRRK1 CDKN2D ASPM WNK2 PLK1 FHOD3 NUP210 LCE1E ILK SLC22A3 DHPS AHNAK2 MERTK LUZP2 HNF1A ZNF560 SPOCD1 CA10 LTF HJV CCDC54 MESD GMPPB TPH1 OR8H3 APOL4 STAM2 PIK3C2B SLFN11 SHANK2 HCRTR2 USH2A UCHL5 CTH BTBD10 ZDHHC18 CRNN ZNF136 MAN2C1 CCNC LUC7L SLC67A2 UBAP2L TAF1L ARMC6 EIF3I IL12RB2 WDR62 SPAG17 PRG4 ELOVL3 KRT25 PML SERGEF MUC5B DNHD1 PXDN B4GALT1 KCTD3 LRRC58 SLC25A41 OR4C12 OR5D14 GCM1 IGFALS ANAPC5 IL1B MAN1B1 NUP98 HAVCR1 KCNN1 ADD2 ZNF687 PPP1R1C SGO1 CACNA1S ZFP30 ITPR3 SHC3 WDR41 NTRK2 COG2 GOLGA6B SDS COL5A3 DMRTB1 VILL TMEM234 PHRF1 C1QA MMP27 MARK2 CCDC191 CRYBG3 CHRNB2 RIBC2 SREBF2 RIGI YJU2 RBM19 PRIM2 MLLT1 LEUTX PRKACG OR51B4 ICAM1 MED24 ZNF14 IQCF1 ADAMTS7 MRPS18A IL1A ZMYM1 ARHGAP8 RNF169 FBXO39 PRSS23 RFX3 GLYAT HSD11B1 LRRC19 MACF1 DPP3 MTA2 CIP2A TGFA CELSR2 OR13C4 SOX13 EEF2K CLDN25 PRUNE2 SLC22A6 ARHGEF10L DRC5 PPP1CA RLN1 IGSF11 KRT38 CCNF ZNF624 ACVR1C APEH POU1F1 RCOR3 NOXA1 CREBBP PNPLA5 NOL6 CRB1 GRM2 TDRKH EPHB2 OR5T3 KRTAP4-8 ADGRE1 ERI2 SLC41A3 EHMT1 PLAAT2 LDLR PTCH1 TTF2 STAMBP SLC71A2 F13B ZNF431 DYNC2H1 TBX10 PTPN11 EPN2 CEP126 TAFA3 STON1 ACBD4 TRIP4 GMIP ANKS6 TLN1 IKZF3 PDCD1LG2 GGPS1 KDELR3 TESK1 MAGOH CLCN7 SLAMF6 MOB2 HRH1 ATG4C TBX21 ATAD3B GPR153 ZNF146 KRT24 RPL7L1 CHMP5 DENND4B PNPLA6 SMCP CSPG4 FBLN1 UBQLN1 TADA2A KIF21B GSTA3 TAF15 TCN1 SPHKAP CD163L1 ZNF621 LRRC55 MGAT3 SUGP2 NFYC PRX IRF8 TRIOBP SLC9A1 SLC6A17 NFKBIZ CACNA1B PBRM1 MAST2 TSHZ2 VANGL1 PCDH9 NKAPD1 DHX9 DEPDC5 WDR3 ABCA4 TECPR2 ROCK1 MYO5C IGFN1 ICAM5 HNRNPM DHRS3 KRTAP9-9 R3HDM1 CNTN5 IDH2 FCGBP KLHL25 ITPR1 WDR87 ACCSL MLANA EPHA2 ARID1A WDR26 BEST1 EP300 SLC1A1 KRT34 PARS2 MUC5AC STX5 ISX DIO1 CUL9 CNR2 PLEKHA6 PPP3R1 ZNF91 SLC35F3 HCN4 EDAR OR6B3 PIF1 OR4C3 ZNF436 PPARD TMED1 PRR5-ARHGAP8 C1QL1 PYHIN1 DDX20 CD83 RLF ALS2 PIGO NEB FADS2 TMEM43 AARSD1 EMILIN1 CFAP95 NID1 CD247 RCL1 NNMT FNBP1L MYT1L TUBGCP3 KRT4 GCN1 CA6 KNTC1 SLC44A3 MYH9 ZNF780B CADM3 FAM111A CLSPN CHRDL2 TRIM6 SPRR2B SLC22A15 TRAFD1 EPRS1 ZNF429 TOGARAM2 RGS13 STAB1 HNRNPL API5 KRTAP5-10 SCAMP3 DCAF10 AHCYL1 OR52N1 NR2C1 DYSF PPFIA1 MYOM3 NBPF14 RPL10A OR6N2 SHC1 PPP1R12A CLP1 TUBGCP6 KCNJ12 RPTN LELP1 ZNF292 USP5 ARPP21 MRPL21 SBF1 RORC ABCC4 ZNF442 SMG7 PLEKHA5 RASGRF1 ZNF529 NUDT19 ARAP1 MAU2 PBX4 TAS1R2 BYSL IL18RAP GIT2 DCTN1 ZNF311 DHX58 RRP15 INPP5B PLXND1 NIPSNAP3A NLRC3 LRFN2 TEX10 CWC22 PAX1 SLC9A2 GIMAP6 IFT57 FAT3 HERC1 TCF20 TMEM63A ITGA7 UROC1 BCDIN3D MYO1D UBL4B ABCA2 CTNND2 BRD10 FHIP1B OR5T1 SLC2A7 NEDD9 ASXL1 ATM CDKN1A ACACB SH3TC2 MELK RCAN3 ZNF318 CCDC13 DUS3L PUM1 DNAH7 PGM2L1 IPO13 DRD2 IL11RA SSH3 COL8A2 UBQLNL MLLT3 ARHGAP31 CCR2 CLEC4M DNAJC16 DENND2C TCP11L1 C3 PTGS2 DLGAP3 NCAPD2 IGSF10 CYP4A11 SUSD3 OR2AG1 LRRC56 FANCG RAB11B SERPINA5 CDHR5 SELENOV RHOC C1orf174 NBPF10 SNAP47 JAKMIP3 TAS1R1 CSMD2 FGF3 GSDMB IGSF21 POP4 PPFIA4 INTS5 ST6GAL2 EPHX1 NMBR ACSF2 NCAM1 TEK GARIN4 PGLYRP3 IL36G ATP8B3 MPV17L2 AGMO ZNF568 LDLRAD3 FAM187B UGT3A1 WASF2 VWA1 TOP6BL LCT LGALS8 REXO1 F5 CPLX4 PARP14 FANCE CCDC88A GGNBP2 CSF1 ZNF44 FBXO9 ZNF564 MYO7B PRDM16 MNDA RAB5A ATP2A1 SLC4A1 C2orf42 ATP2A3 CYP4B1 PDE1A THNSL2 DPH2 HHLA2 APLF PRKAA2 MYH4 ZBTB40 COL15A1 ZCCHC14 CYP2D6 PTPN3 RIPOR1 GOLGB1 OR52H1 MUC13 ZFP14 NPHP4 OR7E24 NHERF2 TMC1 LAMC2 ZAN OR5H15 ZNF208 OR52N2 SCO1 CILP2 KIAA0319L FLAD1 RASA3 LRRIQ1 MPP3 HIPK4 ZNF785 NT5C1B POU2AF1 DAG1 PITPNM2 DSCAML1 DENND1C SLC25A20 KALRN ZNF682 ZBED4 TCHH PLEKHG2 MYRIP LRRC7 FLG2 TCEA3 LRRC28 MUSK ZNF253 DOCK3 RABGEF1 EOMES MATN1 SMAD4 RAD54L2 B3GAT3 TAGAP NRAS KCNN3 WDR48 DZIP3 CYP1A1 OR10AG1 HIPK3 TLE1 TCHHL1 PRR14 PCARE ATXN2L PLAAT5 DISP3 GPR137 ARL13B HSP90AB1 KRTAP5-5 IL21R EEIG2 MESP2 OR10R2 DZIP1L GTSE1 GTPBP1 RAB3GAP2 YBX2 TMC3 SLFN12L H2BC18 SSX7 OR2C1 PHF21A MEAF6 HEPHL1 DNAH1 OPN5 DCDC1 OR7G1 KRTAP5-8 STAB2 GDPD4 PRDM2 BAAT PNPLA7 ATMIN ATP13A1 TBX18 ACAA1 EML3 NCBP1 OR5AR1 AHDC1 TPP1 PSMD8 PTDSS2 XIRP1 OR10X1 DYNC1LI1 CUL7 VPS13A CARNMT1 CEP350 CPS1 IP6K1 GSTA1 ZMYM4 MST1R IGHMBP2 NOL8 RCC1 FAM120A ZNF778 MAN2B1 RBM5 SLFN13 GLIS1 FZD2 ZNF658 TBX19 PLXNB2 FGD6 MYF6 SYT17 SUGP1 HAL PANX1 COL11A2 LINGO2 MAP4 SIPA1L3 TCL1B SEMA6B RIOX2 ECPAS COL27A1 TRPM6 PLXDC1 ASH1L SZT2 UBA1 RHEX MYLK SPTA1 ATF3 GPATCH2 FBP2 DNAJC13 CACHD1 MYO1F KDM2B TJP3 PCSK9 TRIT1 PLAC8L1 WHAMM USP48 SLC5A5 GSTM5 TMPRSS5 THAP2 CRISP3 SYNRG OR52E8 LIX1L PPAN SACK1F TPCN1 CD320 E2F7 NSUN4 HINT2 CPT1A TRPV4 NUP210L WT1 GALNT5 PPFIBP2 TRAM2 MYOD1 CDC27 UGT2B28 COL6A6 OR52E6 CFAP144 LSR VAV1 FAR1 GRIP2 ERI3 MOV10L1 CD22 TPO LRFN4 TPM2 TRIM11 KRTAP16-1 FRMPD1 ZNF764 TAOK2 CNTNAP1 ABL2 KDM5B OBSCN JARID2 SPICE1 KCNA4

Column: srep35270-s5.xls-biliary_tract_0_2_IMR90-Gene
Caption: Supplementary Table 1-4
Genes (855): CD6 SOFU1 FGF23 SLC23A1 SBF2 IGFBPL1 LEMD2 RPTN ATN1 PLEKHG2 ADGRF3 HSPA1B ASPM CDC73 SLC4A2 TDRD10 POM121C CNTN2 SLC16A10 MORC4 ENO4 TLN1 NCOA7 CDH19 MYT1L ADCY9 RIMBP2 SUGP2 ADRA1D AHNAK NBPF14 TMEM9B TENT2 CNTN3 PARP11 LRRK1 BNC1 NOP56 PODN CASP1 PTH1R MARCHF7 BAP1 XKRX OR4D11 PLXNB2 PPP2R3A PRDM7 SPG11 BAZ2A C3orf38 DGKA ASAH2 MAST3 LYSMD2 SCAMP3 PLXNA4 ADAMTS9 TCHHL1 CHCHD6 TLE1 WNT8B ALX4 FOXR2 TCF12 INSM1 AUTS2 ABCB1 PRKCZ PRKAA2 ZNF646 ADAMTS14 F5 LRP1B TNR ZYG11A KRTAP4-8 RERG CDC42BPB MESP2 MDFIC PRDM14 PCDHA13 GSTM5 EHMT1 PAX2 TAPBPL WDR33 GOLGB1 ACOT2 RAB11FIP5 ISL2 GALNT16 OLFM3 XPNPEP3 TRPV5 MDH1B RELN ECD CMYA5 FAM178B FGFR1 SPTBN4 LARP4 SETD1A LRIG2 GLI3 RACGAP1 INF2 THSD7B KLHDC10 TXNIP TMPRSS11A ACACA VSIG10 ADGRG7 SCN2A KCNU1 STXBP5 KLHL38 PRR16 NCOA6 TFCP2L1 ATP1B1 ADGRL4 OR4C13 RANBP2 GDPD3 KDM2A CACNA1S PTPRT ATM GMIP MGMT RIMS4 ZNF12 PRR18 TPO EPHB2 BCL2L11 ZNF479 APBA1 OR5F1 SEL1L2 AGGF1 OR5H2 MUC5AC PNMA2 IP6K2 CELSR1 RO60 TMEM223 BBS4 ASTL WDR62 SLC15A3 ZDHHC23 UNC5C IMPG2 MAP1B CDK14 NES CSMD2 ENPP3 MB21D2 EIF3L ADAMTSL3 TAF12 LRP1 HP1BP3 ADCY10 HDAC4 ACHE KLHL6 SPIC ANKRD34A TNRC18 KCNK9 NXPE1 PRKN KIF22 GPR179 ZNF189 LEPR PLD3 MICAL2 GPR61 ALLC SPAG17 KRT82 CRB1 PIGZ ZNF775 SLC20A1 REG3G POU2AF2 POU3F4 RNF2 PRB1 VEGFC SIX3 CRTC2 IRF6 FASTKD5 TICAM1 SMG7 MYO3A ENTPD8 C2orf78 TMEM53 GBA2 PCK1 BEGAIN CHPF PHF21B MCF2L POGZ OR51V1 KLHL1 DNAH2 TRAIP PPM1J RASGRF2 GARIN2 MYH7B ZDBF2 SNX27 SHC4 ST6GALNAC3 EPB41L1 TTC12 CDH18 TSLIG3A CASS4 CD226 SMAP1 POTEJ NHLH1 DENND5B PKD1 CDH2 ELL2 FGFR3 UNC13B COL20A1 HAPLN3 HYDIN CD1A NKAPL KPNA1 PCDH9 PLD5 CLEC4D IRF8 CHRM3 POLDIP3 CILP2 IRS2 SYT10 TRIM24 AKAP9 KCNC2 KBTBD8 OR6Q1 HNRNPF RAD51AP1 CHGB AGK ARAF LMX1A CACNA1C ZP4 NPAS4 UBE4B PCDHA2 SETDB1 PIF1 CD1B RBFOX1 ALMS1 FN1 ALDOA NFIB WSCD2 KIAA0586 RALGPS2 TMEM179B CHRM2 DDX54 EXOG LMBR1 PPP2R2C SYCP1 MTCL2 PHACTR4 COLEC11 CDH1 TRPV1 ACTN2 SLC46A2 FMN2 HIP1R PRAM1 XRRA1 ITIH3 MYBL2 RASA1 TTLL10 PLEKHG3 PSAPL1 TAS2R31 KCTD10 IQGAP2 RMI1 CCL18 ITPR1 GBP5 FLG TRMT6 CYP20A1 CYP24A1 COL12A1 SPEN CHRNA6 KDM3A WDR74 GALNT5 PHRF1 LRRK2 PRKCH FAT4 KCNMA1 CPLANE1 EPHB1 PXDN PORCN NCAM1 CPA3 PDXDC1 PCNX1 ARL10 EEA1 RNF111 RBFA DSC2 ATIC IKZF3 RPL11 HIPK2 RRP15 SIN3A PCDHA10 PAPLN SLC38A11 TACR3 OR51B6 KCNB1 RAD51D MLYCD CHD5 RGS3 CAPZB TSPAN11 PLXNA1 NPR1 CLPP CTNNA2 CD200R1 ZMYM4 AFF2 TRIM44 NUP210 HOPX ZNF341 ZNF717 CD2AP OR52L1 ITPRID2 GPAT2 EPHB6 EHBP1 HLA-DQB2 TNN SMYD2 COL22A1 NUP160 OTOF LRRC15 GATA3 SLC39A1 IGF2R SLC30A10 COL11A1 HDAC9 KRTAP10-1 TONSL SNX8 DNAH3 PHLPP1 EML5 ZNF281 LCE1E SLC9A1 SUN3 WAC LRPAP1 ALOX12 HERC1 IQCK PRDM4 DNAH10 NCAPD2 TMED2 SYNE1 SMARCD1 C2 IFT172 SMG5 H3C3 DOCK6 PTPRZ1 TSPAN32 HOOK1 DDX41 KRTAP4-9 TSTD2 ERBB4 STON1 ANGEL1 HIVEP1 AFF1 DIPK1A FLG2 GPR63 ADAMTS18 ALG3 ZAN SUSD1 DPYSL5 VEZT CDH12 EPHA6 ATP1B3 UROC1 OTUB2 FSHR CPNE5 HYCC2 NCR2 PAOX CHD2 UCP1 VANGL2 PTCHD3 PARM1 SCN1A VAT1L ZNF75A HCN1 COL4A6 DENND3 SIRPB2 POLN POM121 MRGPRX2 CCDC191 SMARCC2 PGBD5 INSRR ITGA11 TRIM17 DAGLA DNAH6 SDK1 FCGR1A RADIL NEUROD6 OSBP TAF3 FHIP2B DCHS1 GPNMB TLE6 CYP2C19 FETUB TGFBRAP1 SERPINB2 PPP1R9B HOXB8 NSMCE1 MRTFB GPR150 B4GALT3 CDH23 LRRC37B E2F7 MARCHF2 RYR2 BCDIN3D CR1 STON1-GTF2A1L TBX18 LGMN C6orf136 ADGRL3 CALCR APLF PCDHA4 ZNF384 DRD2 KCNQ2 MICALL2 CKAP2L TMEM222 BCAS1 DCAF12L1 ARMC2 CTBP2 CCM2 OR10A2 C6orf118 STIP1 NME3 ATP2A1 P2RY13 TMPRSS7 MAPK14 MRPS27 TMOD1 EIF2D PGBD1 FARP1 SCN11A COL24A1 EYS KRTAP12-1 PIK3CG ITPR2 VWDE CHI3L2 OR5B12 SNX2 PIKFYVE FBXO24 PIK3C2G TBC1D7 KLHL21 MBNL2 KLC1 SLC9D1 RNASEL EGFLAM ANKS1B DUOX2 FOLH1 XRN2 CTCFL DRAM1 DLAT NUBP1 MON2 BCAS2 ATAT1 ZNF536 LRRC4C HS3ST1 SEMA4D ATP11B NFASC SCG2 AMH SNTG2 INHBA FER MUC13 CUL7 ATXN10 SPTA1 KIFC1 OR2AE1 ZNF843 HMCN1 NCKAP1L ELF3 ZNF2 ASH1L CWF19L2 GABRA6 GLI1 ADD2 TIE1 CCDC86 PTPRK HERC4 COL6A2 CNGA3 ATP8B4 SLC26A4 SYNE2 ADAMTS20 EGFR CLEC18A DENND5A HCRTR2 TOPORS MUC16 PPM1B ZFHX4 ANKRD35 KYAT3 ANGPTL1 ITGA2B ZDHHC3 FHAD1 ZNF605 MUC5B SMARCA1 KNDC1 HRNR PLXDC1 FBXO30 PIK3C2A PEX1 RIOK3 CAND2 RNF144B TDG ZNF570 TFAP2D NDUFS7 TIMP4 GLI2 SLC41A1 GRM7 GAL3ST3 B4GALT1 MAP3K13 NIF3L1 RPS6KC1 CMKLR1 KIF5C PSTPIP1 ADRA2B FZD10 GIGYF1 RBBP6 VIT PCOLCE2 MLXIP ZNF93 RNF40 USP24 PALM2AKAP2 VPS29 KIFAP3 DYSF CREBBP SLC5A5 SEC23IP ZIC5 ANGPT4 OR9Q1 HECW2 SLC25A31 EOMES CNBP FAT1 ZNF648 FOXB2 ANKRD20A1 TARS1 MAP2 MTHFR CXorf65 KDM2B ZNF804A MAP1S ZEB2 C19orf47 ISLR KCNH5 SPDEF PHF5A C6orf132 BACE1 CDH4 WASHC4 RBM41 DLL1 LGI1 COG7 NHSL1 TM4SF18 SGK1 NCOA1 BMERB1 AP3S1 HCK BIRC6 ZNF462 XIRP1 XPNPEP2 PRSS22 KRTAP4-4 F11R OR2A2 OR13F1 FAM171B NFKB1 SERPINA5 GIPC2 RFX4 CHRD EXTL1 VWA1 TSC22D3 NEURL3 SYCP2 TNNI3K PRR23B HOXC6 GNAT2 ZZEF1 ADK HCLS1 DES OTUD7B SYPL2 NRXN1 TGFBR2 SCN10A SARM1 KRTAP4-7 CDC25A SRRM2 RASAL2 DCST1 PITPNM3 PLEC MAZ GIGYF2 DMD ZNF136 EPHA2 CCDC110 IL12RB1 ASAP3 ULK1 OPRD1 PTPRE CTNND2 EBF3 NR1I2 PLA2G3 SDHAF3 PTGFRN PPP1R3A ABCA1 GHRHR GDF10 AGBL3 APEH TRIM45 MUC3A ZIC1 DYNC1H1 ASB2 COQ10A LY75 CNTNAP2 ADAMTSL1 OR56B1 IFNA13 AGL C3 COPS6 LSS GPR174 HEXIM1 ITGAV ZNF679 HR HSPA2 RBM15 TAS1R2 CASC3 PCDH10 SLC4A11 FAM117A PADI6 SMC6 VIRMA MYBPH OR4C15 PCDHA7 CASZ1 GOLGA6A SLC60A2 CAMK2B QSER1 UFSP2 HOXA3 BNC2 VWA5B1 PDPK1 HYAL1 GPR149 DNAJC13 SMTNL1 PTCH1 ENO2 BMP5 UNKL COL16A1 CACNA1H MPDZ MRM3 PLCXD2 UNG MMRN1 FAM110A KLF5 ITSN2 RNF32 PCSK9 PA2G4 ANKRD50 P4HA1 B3GNT2 CNTN6 LARGE2 SLC6A15 TMCO4 VAV1 SWT1 GSTA4 CALN1 R3HDM1 VCAN PRKG1 RBM34 TCF7L1 MOGAT3 EPHA8 GLUL LRP3 CNTN4 CACNA1G SIPA1L3 SGF29 CLASP1 KRT37 CCDC3 FLRT1 GRIA1

Column: srep35270-s5.xls-biliary_tract_0_5_hESC-Gene
Caption: Supplementary Table 1-4
Genes (380): TRAIP OR10T2 APBA1 TNR ADCY10 ASH1L NPR1 GOLGB1 CTCFL MUC3A SCN2A ANKRD20A1 RYR1 AMHR2 ALCAM DENND5A WSCD2 MAPK8IP3 OR5F1 OR10AG1 TPO UBE4B OR6N2 AMOTL1 ALDOA SYNE2 C2orf78 TRPV1 CAND2 BCDIN3D NHLH1 MUC5AC KIFC1 TGFBR2 ACACA HEXIM1 EXTL1 E2F7 SNTG2 BACE1 FNDC1 DSP CD96 INSM1 CR1 VANGL2 TDRD10 PTPN3 LRIG2 FLRT1 EOMES SLC15A3 PHRF1 ZNF136 B4GALT3 STAM2 PALM2AKAP2 HP1BP3 VWA1 DOCK6 SARM1 SPAG17 GALNT5 NEURL3 KRTAP4-9 SUSD1 ZNF75A ZDHHC23 BCAS2 SNX27 LSS SLC5A5 ZNF679 SLC46A2 SMARCD1 PXDN EPHB2 PLCXD2 RERG OLFM3 DRD2 TLN1 JMJD4 KRTAP10-1 IFT122 PRKCZ VEZT IRF8 RPL11 DIPK1A KRTAP4-4 CAPZB PRAM1 CSMD2 CCDC191 CMKLR1 NR1I2 AGL SHC4 OR52E8 PAPLN ASAP3 TMEM179B WDR62 PTCH1 RMI1 SCN11A KLHL25 MAP1S DDX54 EIF2D ATP2A1 TNN SPTBN4 XRN2 TTN PTPRZ1 TRPV5 KIRREL2 ENTPD8 ITSN2 ELF3 OR10A2 CDC73 F5 TCHHL1 RALGPS2 ALPP TAF12 CREBBP ASPM TRIP12 CTNNB1 CPNE5 TMOD1 EYS GMIP C6orf132 TTLL10 POU2AF2 PGBD5 TMCO4 SLC41A1 TMPRSS7 ABCA1 MESP2 CRTC1 ADGRL4 BNC1 RBFOX1 ZNF93 AUTS2 PHF21B ADD2 SPATA31G1 ANKS1B TOPORS IL37 KCTD10 GBA2 SLC6A15 TIMP4 ANKRD42 QSER1 RGS3 COL16A1 LARGE2 ACTN2 UNG PLEKHG2 CNTN4 TXNDC11 FLG2 ATP1B1 TAS1R2 RAD51D CACNA1D RPTN PRDM7 NCAM1 ZNF341 CILP2 DISP3 RAD51AP1 SIN3A RNF2 PTGFRN FCGR1A ANKRD34A TBC1D7 ADAMTS9 CASZ1 NEB NSMCE1 TMEM53 COG7 ACOT2 RNF40 SDK1 IL12RB1 TMEM223 BRAF CNTN6 SYPL2 PRKAA2 CDC25A ITIH3 OTUD7B STT3B MYOM3 RGPD3 OR56B1 TXNIP PPM1J KCNC2 CRB1 MLXIP ZNF189 ZNF678 HMCN1 LEMD2 NCSTN TICAM1 RFX4 PSMA4 ITPR1 DCST1 BICDL2 CPS1 ST6GALNAC3 CLPP CHD5 RBM15 RBM34 SYCP2 B4GALT1 PLEKHO2 ISL2 PADI1 HCLS1 SPIC DAGLA LRP3 APLF ZNF793 DLAT IFNA13 UNC13B SLC9A1 CD1B NFIB EHMT1 PANK4 ZNG1F IFT172 RTL3 CUL7 TIE1 MARCHF2 MYO19 CPNE4 FH TBC1D24 HECW2 ZNF479 CKAP2L WDR87 SCAMP3 BCL2L11 DES FBLN1 RYR2 OPRD1 WDR26 PLD3 SLC39A1 DDX52 ZP4 H3C13 HAPLN3 SMYD2 FLG C19orf47 COL24A1 SCN1A TMEM222 PLXDC1 COLEC11 CDKN2A SPEN FAM135A EXD2 EPHA8 SLC30A10 SCN10A CHRM3 ITPRID2 FBXO2 TLE1 IRF2BP2 NFKB1 CHCHD6 MTHFR CELSR3 SIPA1L3 GNAT2 OR51B6 ALLC OR13F1 CELSR1 VAT1L R3HDM1 ISLR NDRG3 CACNB1 KDM2A SPATA6 CHD2 PIK3C2A IGF2R SMG7 ZNF462 HCRTR2 MYBPH IMPG2 RBBP6 OR2A12 PHF5A TRIM45 SEMA4D PODN POLDIP3 SPDEF GRM7 AFF1 OBSCN ERBB4 BAP1 DYSF RNF32 LCE1E MUC5B DYRK1B XIRP2 SUGP2 GPR61 CRTC2 KLHL21 ZYG11A UROC1 ZFC3H1 IL12RB2 MYT1L XIRP1 PCSK9 ARID1A ANKRD35 NGEF VWA5B1 PDPK1 SWT1 FAT3 ZNF570 PIF1 ADAMTS18 H2AC11 RIMS4 SYCP1 CACNA1S SLC38A11 C3orf38 USH2A IKZF3 EPB41L1 TNNI3K NBPF14 FMN2 SPTA1 TSHZ2 TRIM17

Column: srep35270-s5.xls-bone_0_2_IMR90-Gene
Caption: Supplementary Table 1-4
Genes (538): COPB2 MAP2 MYO1D UNC13B PBXIP1 DUSP4 ADCY2 CCDC110 SNAPC3 SPAG17 ST18 SLCO2B1 DOCK4 KRT36 AP2A2 PM20D1 MEGF10 CSMD1 DNER CAMTA1 ALX1 IRAK3 MUTYH ZNF479 LRRTM4 RBM42 CLP1 IFT172 CALCR SLC2A9 ABCA4 RAD54L MYT1 GABRA6 ZFHX3 KDM4C FMOD SENP6 NOX4 OR5L1 CAPN11 DRC2 PLCD4 NEDD4 ZNF609 SH3TC2 CYP3A43 PASK PLEKHG4 ZNF638 LYST SH3PXD2B TMEM132B RASGRP4 KIT AMN1 THUMPD3 ADAMTS16 ATAD2 H2BC18 KLHDC7A RGPD2 DHX16 CDA PTGFRN TBCE ZNF655 CYP2E1 H1-10 USH1C GLS2 ADAMTSL3 LAMC2 MRPL10 MRPL24 KCNN3 TMPRSS6 FIGN AKAP9 SNX30 MET VTA1 IDH2 APH1A CHST11 SULF1 ABCC6 SLC38A1 SCO2 TOMM20 IQGAP2 SMC4 SEC16B COL27A1 ZNF197 ZZEF1 FNDC7 SACK1A PPP2R5C UMPS H1-7 HHAT PKM DGKZ PHACTR1 IFTAP ERBB4 RASEF OR5I1 ZNF699 HIPK3 ZNF253 NTNG1 CNR2 SLC10A5 PRKG2 SYT10 CHST5 PCDHA10 SLC9A4 DUOXA2 IL21R HPSE FAM135B RYR2 CLSTN1 MAML3 CYP3A7 ZYX ZBTB41 SCN11A RIN3 HCN3 MKI67 PPP4R4 ABCA13 SLC25A43 DCTN3 KRTAP4-9 LRRC7 SP4 TES CSF3R PRCC OR2F1 LAMA3 FAM111A RGS3 ME1 ASCL3 CCAR1 MTO1 USH2A ZNF107 REPIN1 GPR179 TEX10 CGA GPR152 SERPINA6 CASR SMAD1 HP GABRD EFEMP2 ANO9 PRKACB DNAJB13 DIO1 CAMTA2 PIK3CD MASP2 CCDC13 ENSA NCKAP5L TLR9 MTMR7 NUP107 ZNF385B SPTBN2 FNBP4 TDRD12 AHCTF1 CCS SLC6A5 TRIP11 RFX6 LCE1B FASTK PRR23C MYH1 NLRP1 ARHGEF37 ARHGAP26 CDH9 DGKD RAB3GAP2 PCDH7 SESN1 NCAN ZFAND1 POU3F3 C2orf80 HOOK3 IKBKE HBD CCDC66 COL6A6 EDARADD LRIG3 KIAA0319 CSTL1 NFYA RSBN1L TMEM81 PLK2 CGNL1 ACAN AASS AHNAK2 TSLIG3C DENND4A ITPRID1 PLEKHN1 TSFM ZNF605 NOS2 SMC6 TIMELESS YY1 ORC1 DPY19L1 GLB1 SNTG2 KCNH1 MRPL51 KIAA1217 STAG1 CMKLR1 HCN1 OR5AP2 TUT1 ASNSD1 OR52K1 CD160 MTUS1 KDM1B CSNK1A1 WEE2 GUCY1A2 NPFFR1 SLC5A7 USP31 XDH PEX11B MYBPC1 STXBP5L SLITRK3 E2F7 KRR1 PTPRB CHRNE SCN7A TLCD2 SIRT4 GYS2 IFNA7 CPA2 AUTS2 TRDN RGS18 KIF1B MLLT3 PHLDB2 PYM1 WDR17 SPON1 FRAS1 FLG SERPINC1 TCP11L2 HPS3 PALM2AKAP2 TSG101 CCDC144A MLYCD CNTNAP3 ZNF622 COL1A2 UBR2 MINDY4 SETD2 CSPP1 SPTB PARP6 FILIP1 TM2D1 SLC18A3 ADD2 KMT2D OPA1 ACTN1 L3MBTL3 MGAM CDH23 TIE1 SH3BP4 SIPA1L3 SEMA3E HPD SH3GL3 DIS3L KLF15 EGR2 RFT1 HK2 TATDN2 ANO2 ZNF318 ADAMTS4 THADA RBIS PTPRR HSP90AB1 DAAM2 INTS1 MS4A1 ZFHX4 RCAN2 MCL1 KIF13B ZNF709 ANKRD35 BCLAF1 ANO5 OR4S1 ZNF729 SYTL2 OR4C46 LAX1 PARD3B SNTG1 FRMPD2 POLR1B APAF1 CHAD CFHR4 LDHB DDX24 POT1 DHX36 DPP6 IGSF22 STX2 TAC1 DNAH2 MYO5B ZMYM4 SPANXN5 CPNE4 HPSE2 ADCY10 CCDC138 COL4A1 SFMBT2 ANKMY1 ANGPTL3 CDKN2A LHX8 COBL H3-3A MSH6 OIT3 TEX47 MAP1LC3C HEPHL1 TMPRSS13 ADAM2 SLC35B1 KIAA1614 SERPINA10 AGAP1 STEAP2 CDKN2C COL6A2 AKNAD1 COL10A1 INTS3 CLPB DOP1B CSTF2T HDAC7 OR5D18 TUBGCP2 UBR4 PDE1C CACNA1E C8B MAGI3 GRID2 NUDT6 CHST8 TNFAIP3 SHANK2 TRIM49B C7 TSPYL1 BCAR1 SGO1 TNXB XPO5 ZNF436 OR10C1 SMC2 ABCA12 TRAF6 CMYA5 TBC1D8 AMY2B TARS2 CD70 NTAN1 GFOD2 SAGE1 SLC5A2 OPN5 TET2 CCDC71 SHD FAM199X CDC73 PCDHAC1 EFCAB7 OSBPL6 ATP2A1 SPHKAP OLFML1 SEMA6A KRTAP4-7 NACAD GUCY2C OR8I2 CACNA2D2 PCDHB3 RNF20 ZNF195 IL20 EPB41 GGA2 GIGYF2 EIF2AK3 DNAH3 TRIM31 ZNF90 FGD3 RTN1 DNMT3A LRRN3 CDH12 HVCN1 OTOG PALB2 CDH1 ERCC3 SYNDIG1 LBP METAP2 SPICE1 PLCZ1 MDH2 HNRNPUL2 PPRC1 SLC26A3 CGGBP1 PDGFRA FGD6 IL15RA MDH1B PPM1A LIG4 RIMBP2 ECSCR HMBOX1 RBP3 MTR GIMAP8 FZD9 COL4A6 TMEM168 DNAH8 IFIH1 CDH18 CDHR5 EYA4 C4BPB MECOM SULT1A1 TDRKH REV1 ATAD5 PDPN CDC42BPG CCT3 KLHL6 PKD1L2 CBFA2T3 ITGAE GNAT2 CR2 FLVCR1 ARHGEF38 ARRB2 SRGAP3 INPP4A SSR2 RPS6KA4 KCNC4 SLC19A2 KIF26B RHOBTB2 DUOX2 CNTN4 PIK3C2B NAV2 CCDC30 GRIK3 HOOK1 ZNF716 DHDDS LSS WDR44 PTPRT ANKRD11 CNGA2 IFT52 KDM4B CLDN10 AMT

Column: srep35270-s5.xls-bone_0_3_hESC-Gene
Caption: Supplementary Table 1-4
Genes (257): GNAT2 SNX14 MTO1 PTGFRN NCAN IL1B POU3F3 CGNL1 DENND4A HEPHL1 GLA CHST8 MLYCD XIRP2 TUBGCP2 ANGPTL3 PALM2AKAP2 PBXIP1 ADAMTSL3 RGS7 AP2A2 ZNF90 DNER OR8I2 IL21R PPEF2 RAB3GAP2 SULT1A1 TM2D1 XIRP1 SCO2 CD160 EPB41 GPR152 CDKN2A RFT1 TDRKH TMPRSS13 GABRD LSS ABCA4 ZNF729 SLC26A3 FTCD ANO5 OBSCN RGS3 BCAR1 CATSPER4 IKBKE NSUN3 ZNF318 SERPINC1 H3-3A PEX11B LRRC7 KIAA1614 DIO1 ITPRID1 SNX30 E2F7 CCDC13 DNAJB13 R3HDM1 COL5A3 ZMYM4 CSF3R HCRTR2 INTS3 FGD3 MLLT3 KLHDC7A ZNF253 HK2 FMOD STXBP5L ZNF195 PALB2 COL6A2 SLC15A5 LCE1B ABCA1 CAMTA2 CHRNG SH3GL3 HTR1A OR5AP2 ZNF436 APH1A EFCAB7 CDHR5 KCNH1 CCDC144A ANO9 MAGI3 CNTNAP3 SGO1 PTCH1 ORC1 AP2B1 CLP1 SPICE1 CLCN7 SPAG17 RBM42 MTR CAPN11 ENO3 DMAP1 ERBB4 SHANK2 MYO1D NTAN1 PKM SMC2 SCN11A ZNF709 DNAH9 VWF THUMPD3 SLC19A2 HTATSF1 SLC5A7 LAX1 PTPRR IFNA7 FLG UBR4 REV1 KCNC4 CYP2E1 SUGP2 LCE2A ANKRD11 SBF1 ZZEF1 IGSF22 TALDO1 KALRN STX2 TDRD12 ITGA9 DHDDS ATAD5 SHC3 CORO6 USP31 SHD CENPF MYH9 OLFML1 CDA METAP2 HBD DNAH3 PDPN HCN3 OR5I1 FCER1A SYTL2 RGS18 CPA2 ACAN TMPRSS6 GLB1 CACNA1D F5 UNC13B MASP2 PDGFRA LAMC2 CLSTN1 RNF20 KDM4B CCDC66 FNBP4 RASGRP4 HNRNPUL2 GLDN DOCK3 ZNF483 TUT1 CORO1A ATP2A1 OR7G3 FASTK CNR2 ZNF385B ADD2 ZFYVE9 DENND1B KCNC2 SBK1 OSBPL9 AGAP1 DCTN3 RASEF H2BC18 PIK3C2B TIE1 TMEM81 FLVCR1 TADA2A MUTYH AKNAD1 ZNF567 SPATA20 ARHGEF37 NOX4 MYH8 PLEKHN1 RIMBP2 CCDC30 FNDC7 CAMTA1 CMKLR1 ANKRD35 ADAMTS4 DPPA2 IFT122 TOMM20 CHD2 SIPA1L3 ZNF699 ABI3BP RAD54L LYST OR1F1 CGGBP1 COL27A1 ALS2 OR5L1 GGA2 ITGAE KIT DAAM2 CCS NLRP1 ZBTB41 TRPM2 TTC21A POLR1B KDM4C PDS5A TEX10 CPNE4 GAS2L3 GRIK3 OTOG OR4C3 RANBP2 ABCA12 HHAT PLA2G2C SNAPC3 NAV3 OPN5
